Paper: PMC9871815
Source: Rummagene, which extracts columns of genes from supplementary tables. Genes are given as human symbols even where the study used another organism, and not in the table's order.

Column: fcell-10-1097137.nxml--Gene
Caption: Primers for real-time reverse-transcription (RT) polymerase chain reaction (PCR) was used as shown in **Table 1**  Primer sequences and amplification conditions for real-time RT-PCRMMP-2MMP-3MMP-9MMP-12MCP-1TIMP-1GAPDH
Genes (7): GAPDH, MMP9, TIMP1, MMP2, MMP12, CCL2, MMP3
